Paper: PMC5598829
Gene lists read by software from the paper's tables and supplementary files (Rummagene). Names were converted to human gene symbols, whatever the organism studied; row order is not kept.

Column: e-73-01113.nxml--Unnamed_0
Genes (6): C2 C3 C5 C7 C9 SUPT20H
